Gene lists read by software from the paper's tables and supplementary files (Rummagene). Names were converted to human gene symbols, whatever the organism studied; row order is not kept.

Genes (268): ABCA1 ABCC2 ABCC8 ABCC9 ABL1 ACAA1 ACE ACHE ADA ADH1A ADORA1 ADORA2A ADRA1A ADRA2A ADRA2B ADRB1 ADRB2 ADRB3 AGTR1 AKR1C2 ALAD ALDH2 ALK ALOX5 ALPG AOC3 APP AR ATP1A1 ATP4A AVPR1A AVPR2 BCHE BCR BDKRB2 BRAF BTK CA1 CA2 CACNA1A CACNA1C CACNA1G CACNA1I CACNA1S CACNA2D1 CACNG1 CAMLG CASR CCKAR CCKBR CCR5 CD44 CDK4 CFTR CHRM1 CHRM2 CHRM3 CHRNA10 CHRNA2 CHRNA4 CLCN2 CNR2 COMT CPS1 CPT1A CRBN CRHR1 CYP17A1 CYP19A1 CYP51A1 CYSLTR1 DDC DHFR DHODH DNMT1 DPEP1 DPP4 DRD1 DRD2 DRD3 DRD5 EDNRA EGFR ESR1 F10 F2 F2R FADS1 FCER1G FDPS FGF2 FKBP1A FLT1 FTL FXYD2 GABBR1 GABRA1 GABRA2 GABRB2 GABRB3 GGCX GHRHR GLP1R GLRA3 GNRHR GRIA1 GRIN2B GRIN2D GRIN3A GSS GUCY1A2 GUCY2C HBA1 HBB HCAR3 HCRTR1 HDAC1 HDAC9 HMGCR HPD HRH1 HTR1A HTR1B HTR1D HTR2A HTR2B HTR2C HTR3A HTR4 IDH2 IKBKB IMPDH1 INSR ITGA2B ITGAL JAK1 KCNA1 KCNH2 KCNJ1 KCNJ11 KCNK3 KCNMA1 KCNQ1 LHCGR LPL MAOA MAOB MAP2 MAP2K1 MC2R MET MGAM MME MMP1 MMP9 MT-CYB MTNR1A MTOR MTR MTTP NOXO1 NPR1 NR1H4 NR3C1 NR3C2 OCA2 OPRD1 OPRK1 OPRM1 OXTR P2RX4 P2RY12 P2RY2 PAH PARP1 PDE10A PDE1A PDE3A PDE4A PDE4B PDE4D PDE5A PDGFRB PGR PIK3CA PLA2G1B PLG PNLIP POLA1 PPARA PPARD PPARG PRDX5 PRKAB1 PRKCA PROC PSMB5 PTAFR PTGER2 PTGER3 PTGFR PTGIR PTGS1 PTGS2 RARA RARG RFK RRM1 RRM2 RXRA RXRB RYR1 S1PR5 SCN10A SCN1A SCN5A SCNN1A SCNN1G SERPINC1 SHMT1 SIGMAR1 SLC12A1 SLC12A3 SLC18A2 SLC22A12 SLC22A6 SLC25A4 SLC52A2 SLC5A2 SLC6A1 SLC6A2 SLC6A3 SLC6A4 SMO SMS SOAT1 SQLE SRD5A2 SSTR1 SSTR2 SV2A TACR1 TBXA2R TH THRA TKT TLR7 TNNC1 TOP1 TOP2A TPH2 TPK1 TPMT TPO TRHR TRPM8 TRPV1 TSPO TUBA1A TUBA4A TUBB1 TYMP TYMS TYR UGCG VDR XDH XIAP
Column: Supp_Data2.xlsx-finalPairs-geneName1
Caption: in Appendix Figure A1. Example “target-action” pairings are listed in Appendix Table A2. Furthermore, **Supplementary Data S2**  Supplemental data

Genes (227): ABAT ABCC1 ABL1 ACE2 ACHE ADA ADH1B ADK ADORA1 ADORA2A ADORA2B ADRA1A ADRA1B ADRA1D ADRA2A ADRA2B ADRA2C ADRB1 ADRB2 AKR1D1 AMY2A ANO1 ANXA1 APEX1 AR ATIC ATP1A1 ATP2C1 ATP4B ATP6V1B2 AVPR1A AVPR2 BCHE BCL2 BCR CA1 CA2 CACNA1B CACNA1C CACNA1D CACNA1G CACNA1H CACNA2D1 CACNA2D2 CACNB1 CACNB2 CALY CCL2 CDK6 CES1 CHRM1 CHRM2 CHRM3 CHRM4 CHRNA2 CHRNA3 CHRNA7 CNR1 CPT2 CYP11A1 CYSLTR2 DBH DNMT1 DRD1 DRD2 DRD3 DRD4 DRD5 EDNRB ERBB2 ESR1 ESR2 ESRRG F10 FADS2 FCER1A FGF1 FGF2 FKBP1A FLT1 GAA GABBR2 GABRA1 GABRA2 GABRB1 GABRB3 GABRG2 GGPS1 GLRA1 GNRHR GRIA1 GRIN1 GRIN2A GRIN3A GSR HBA1 HBB HCAR2 HCRTR2 HDAC2 HRH1 HRH2 HRH3 HTR1B HTR1D HTR2A HTR2B HTR2C HTR3A HTR7 ICAM1 IDE IFNG IKBKB IMPDH2 ITGB3 JAK2 KCNA2 KCNA5 KCNE1 KCNH2 KCNJ1 KCNJ11 KCNJ8 KCNK2 KCNK9 KCNMA1 KCNN4 KDR KIT LDHA LIPF MAOA MAOB MAP1A MAP2 MAP2K2 MET MMP2 MMUT MTNR1A MTNR1B MTTP NFKB1 NISCH NOS1 NOS3 NPC1L1 NPR2 NR1I2 NR3C1 NR3C2 NTSR2 OPRD1 OPRK1 OPRM1 PARP2 PDE4A PDE4B PIK3CD PLA2G2A PLA2G6 PLAT POLA1 POLB PPARD PPARG PPP3R2 PROS1 PSMB1 PSMB8 PTGER1 PTGER2 PTGIR PTGIS PTGS1 PTGS2 RAF1 RARA RARB RPL3 RRM1 RRM2 RXRA RXRB RXRG RYR2 SCN1A SCN2A SCN5A SCN9A SCNN1A SCNN1B SIGMAR1 SIRT5 SLC12A1 SLC12A2 SLC18A2 SLC22A11 SLC25A5 SLC6A2 SLC6A3 SLC6A4 SLC7A11 SMOX SRC SRD5A1 SSTR5 TBXAS1 THRB TKT TLR7 TNF TNFSF11 TOP1MT TOP2A TPH1 TRPA1 TSPO TUBA4A TUBB TUBB1 TUBB4B TXNRD1 TYMS VEGFA VKORC1
Column: Supp_Data2.xlsx-finalPairs-geneName2; Supp_Data2.xlsx-bySNPSNVCoverage-geneName2; Supp_Data2.xlsx-groupedOneTargetMOA-geneName2; Supp_Data2.xlsx-byOneTargetMOAOnly-geneName2; Supp_Data2.xlsx-approvedOnly-geneName2
Caption: in Appendix Figure A1. Example “target-action” pairings are listed in Appendix Table A2. Furthermore, **Supplementary Data S2**  Supplemental data

Genes (149): ABCC8 ADH1C ADORA2A ADORA2B ADORA3 ADRA1A ADRA1B ADRA1D ADRA2A ADRA2B ADRA2C ADRB1 ADRB2 ADRB3 ALOX5 AR AVPR1B BGLAP BLVRB CA2 CA4 CACNA1B CACNA1D CACNA1F CACNA1I CACNA2D2 CACNB2 CARTPT CHRM1 CHRM2 CHRM3 CHRM4 CHRM5 CHRNA10 CHRNA2 CHRNB2 CHRNB4 DHFR DRD2 DRD3 DRD4 DRD5 EGF EPHA2 ERBB4 ESR1 ESR2 F12 FASN FGF2 FLT4 FSHR FTH1 GAA GABRA1 GABRA3 GABRA4 GABRA5 GABRB1 GANAB GLRA1 GRIA1 GRIK1 GRIN2A GRIN2B GRIN3A GRIN3B GRM5 HDAC3 HMMR HRH1 HRH3 HTR1A HTR1F HTR2A HTR2B HTR2C HTR3A HTR7 JAK3 JUN KCNA1 KCNA3 KCND3 KCNH2 KCNJ11 KCNJ12 KCNJ8 KCNMA1 KIT LDHB MAP4 MMP3 MTNR1B NOS2 NR3C2 OCA2 OPRD1 OPRK1 OPRM1 P2RY12 PARP3 PDE4B PDE4C PDE5A PDGFRA PGR PLA2G4A PPARG PRLR PSMB1 PTGER3 PTGIS PTGS1 PTGS2 QPRT RARB RARG RET RRM2B RXRA RXRG SCN3A SCN5A SCNN1B SCNN1G SIGMAR1 SLC12A1 SLC12A4 SLC22A12 SLC22A8 SLC25A6 SLC6A2 SLC6A3 SLC6A4 SLCO2B1 SRD5A2 SSTR2 TFPI TH TKT TLR9 TNNC2 TOP2A TOP2B TRPV3 TUBB TUBD1 VKORC1L1
Column: Supp_Data2.xlsx-finalPairs-geneName3; Supp_Data2.xlsx-bySNPSNVCoverage-geneName3; Supp_Data2.xlsx-groupedOneTargetMOA-geneName3; Supp_Data2.xlsx-byOneTargetMOAOnly-geneName3; Supp_Data2.xlsx-approvedOnly-geneName3
Caption: in Appendix Figure A1. Example “target-action” pairings are listed in Appendix Table A2. Furthermore, **Supplementary Data S2**  Supplemental data

Genes (91): ADORA1 ADRA1A ADRA2A ADRA2C ADRB2 ALOX5 ATP2C1 BCHE CA12 CA2 CA4 CA7 CACNA1D CACNA1F CACNA1H CACNA1S CACNA2D1 CACNG1 CAT CCND1 CHRM1 CHRM3 CHRM4 CHRM5 DCK DRD3 ESR2 FASN FGFR1 FTL GABRA1 GABRA4 GABRA5 GABRG1 GABRG2 GANC GART GLRA2 GNRHR GRIA1 GRIN3A HDAC2 HDAC6 HTR1A HTR1B HTR2A HTR2B HTR2C KCNA1 KCNA4 KDR KIT LCK MAOA MAP2 MAPT MMP7 NNMT OPRD1 PDE10A PDE4A PDE4B PDE4D PDGFRA PDGFRB PLCL1 PPARD PPARG PRSS1 PSMB9 PTGER4 RARB RARG RXRB SCN4A SCN5A SCNN1D SI SIGMAR1 SLC12A2 SLC12A5 SLC18A2 SLC6A3 SLC6A4 TAAR1 TKT TNNC1 TOP1 TPH1 TUBG1 TYR
Column: Supp_Data2.xlsx-finalPairs-geneName4; Supp_Data2.xlsx-bySNPSNVCoverage-geneName4; Supp_Data2.xlsx-groupedOneTargetMOA-geneName4; Supp_Data2.xlsx-byOneTargetMOAOnly-geneName4; Supp_Data2.xlsx-approvedOnly-geneName4
Caption: in Appendix Figure A1. Example “target-action” pairings are listed in Appendix Table A2. Furthermore, **Supplementary Data S2**  Supplemental data

Genes (60): ACHE ADORA1 ADORA2A ADRA1A ADRA1B ADRA2A ADRA2B ASIC1 ATP2C1 CA14 CA4 CACNA1D CACNA1S CACNA2D2 CACNB1 CHRM2 CHRM3 CHRM4 CHRM5 DRD4 FFAR1 FGFR2 FLT3 FLT4 GABRA1 GABRA5 GABRA6 GABRB1 GABRD GABRG1 GRIA1 HDAC2 HRH1 HTR1A HTR2A HTR2C HTR7 IL1B KCNA1 KCNA5 KLK1 MAOA MAOB MAPK3 MAPT MMP8 PDE5A PDGFRA PDGFRB POLA1 PSMB2 RARG RXRB RXRG SCN5A SLC12A3 SLC18A1 SLC6A4 TUBE1 YES1
Column: Supp_Data2.xlsx-finalPairs-geneName5; Supp_Data2.xlsx-bySNPSNVCoverage-geneName5; Supp_Data2.xlsx-groupedOneTargetMOA-geneName5; Supp_Data2.xlsx-byOneTargetMOAOnly-geneName5; Supp_Data2.xlsx-approvedOnly-geneName5
Caption: in Appendix Figure A1. Example “target-action” pairings are listed in Appendix Table A2. Furthermore, **Supplementary Data S2**  Supplemental data

Genes (39): ADORA2A ADRA1B ADRA1D ADRA2B ADRA2C CA3 CACNA1D CACNA1G CACNA1S CACNB2 CHRM3 FGFR1 FGFR3 FLT3 GABRA1 GABRA3 GABRA6 GABRB1 GABRB2 GABRE GABRG2 HRH1 HTR2B KCNA6 KCNQ2 KIT MAPK1 MMP9 PDE4A PDGFRB POLE PSMB10 RXRG SCN9A SLC18A2 SLC6A2 SLC6A3 SLC8A1 TAAR1
Column: Supp_Data2.xlsx-finalPairs-geneName6; Supp_Data2.xlsx-bySNPSNVCoverage-geneName6; Supp_Data2.xlsx-groupedOneTargetMOA-geneName6; Supp_Data2.xlsx-byOneTargetMOAOnly-geneName6; Supp_Data2.xlsx-approvedOnly-geneName6
Caption: in Appendix Figure A1. Example “target-action” pairings are listed in Appendix Table A2. Furthermore, **Supplementary Data S2**  Supplemental data

Genes (26): ADRA2A ADRB1 CA7 CACNA1H CACNA1S CACNB3 CHRM4 CSF1R DBH FGFR1 FGFR2 FGFR4 GABRA1 GABRB1 GABRB3 GABRG3 HRH1 HTR2C KCNA7 KCNQ3 KIT MMP10 PDE3A PDE7A POLE2 SCN11A
Column: Supp_Data2.xlsx-finalPairs-geneName7; Supp_Data2.xlsx-bySNPSNVCoverage-geneName7; Supp_Data2.xlsx-groupedOneTargetMOA-geneName7; Supp_Data2.xlsx-byOneTargetMOAOnly-geneName7; Supp_Data2.xlsx-approvedOnly-geneName7
Caption: in Appendix Figure A1. Example “target-action” pairings are listed in Appendix Table A2. Furthermore, **Supplementary Data S2**  Supplemental data

Genes (19): ADRA2B ADRB2 CACNA1I CACNB4 CHRM1 CHRM5 FGFR1 FGFR2 FGFR3 GABRB1 GABRB2 GABRG1 HDAC2 KCNA10 MMP11 PDE7B PDGFRA POLE3 SCN1B
Column: Supp_Data2.xlsx-finalPairs-geneName8; Supp_Data2.xlsx-bySNPSNVCoverage-geneName8; Supp_Data2.xlsx-groupedOneTargetMOA-geneName8; Supp_Data2.xlsx-byOneTargetMOAOnly-geneName8; Supp_Data2.xlsx-approvedOnly-geneName8
Caption: in Appendix Figure A1. Example “target-action” pairings are listed in Appendix Table A2. Furthermore, **Supplementary Data S2**  Supplemental data

Genes (14): ADRA2A ADRA2C ADRB3 CHRM2 GABRA6 GABRB2 GABRB3 GABRG2 KCNB1 MMP12 POLE4 RET SCN2B TEK
Column: Supp_Data2.xlsx-finalPairs-geneName9; Supp_Data2.xlsx-bySNPSNVCoverage-geneName9; Supp_Data2.xlsx-groupedOneTargetMOA-geneName9; Supp_Data2.xlsx-byOneTargetMOAOnly-geneName9; Supp_Data2.xlsx-approvedOnly-geneName9
Caption: in Appendix Figure A1. Example “target-action” pairings are listed in Appendix Table A2. Furthermore, **Supplementary Data S2**  Supplemental data

Genes (14): ADRA1A CHRM3 DDR2 FLT1 GABRB3 GABRD GABRG1 GABRG3 KCNB2 KIT MAOA MMP13 PNP SCN3B
Column: Supp_Data2.xlsx-finalPairs-geneName10; Supp_Data2.xlsx-bySNPSNVCoverage-geneName10; Supp_Data2.xlsx-groupedOneTargetMOA-geneName10; Supp_Data2.xlsx-byOneTargetMOAOnly-geneName10; Supp_Data2.xlsx-approvedOnly-geneName10
Caption: in Appendix Figure A1. Example “target-action” pairings are listed in Appendix Table A2. Furthermore, **Supplementary Data S2**  Supplemental data

Genes (10): CHRM4 GABRD GABRE GABRG2 KCNC1 MAOB MMP14 NTRK1 SCN4B SLC6A2
Column: Supp_Data2.xlsx-finalPairs-geneName11; Supp_Data2.xlsx-bySNPSNVCoverage-geneName11; Supp_Data2.xlsx-groupedOneTargetMOA-geneName11; Supp_Data2.xlsx-byOneTargetMOAOnly-geneName11; Supp_Data2.xlsx-approvedOnly-geneName11
Caption: in Appendix Figure A1. Example “target-action” pairings are listed in Appendix Table A2. Furthermore, **Supplementary Data S2**  Supplemental data

Genes (9): CACNA1G CHRM5 EPHA2 GABRE GABRG3 GABRP KCNC2 MMP15 SLC6A4
Column: Supp_Data2.xlsx-finalPairs-geneName12; Supp_Data2.xlsx-bySNPSNVCoverage-geneName12; Supp_Data2.xlsx-groupedOneTargetMOA-geneName12; Supp_Data2.xlsx-byOneTargetMOAOnly-geneName12; Supp_Data2.xlsx-approvedOnly-geneName12
Caption: in Appendix Figure A1. Example “target-action” pairings are listed in Appendix Table A2. Furthermore, **Supplementary Data S2**  Supplemental data

Genes (8): CACNA1H GABRD GABRP GABRR1 HTR1A KCNC3 MMP16 RAF1
Column: Supp_Data2.xlsx-finalPairs-geneName13; Supp_Data2.xlsx-bySNPSNVCoverage-geneName13; Supp_Data2.xlsx-groupedOneTargetMOA-geneName13; Supp_Data2.xlsx-byOneTargetMOAOnly-geneName13; Supp_Data2.xlsx-approvedOnly-geneName13
Caption: in Appendix Figure A1. Example “target-action” pairings are listed in Appendix Table A2. Furthermore, **Supplementary Data S2**  Supplemental data

Genes (7): BRAF CACNA1I GABRE GABRR1 GABRR2 KCND1 MMP17
Column: Supp_Data2.xlsx-finalPairs-geneName14; Supp_Data2.xlsx-bySNPSNVCoverage-geneName14; Supp_Data2.xlsx-groupedOneTargetMOA-geneName14; Supp_Data2.xlsx-byOneTargetMOAOnly-geneName14; Supp_Data2.xlsx-approvedOnly-geneName14; and 2 more
Caption: in Appendix Figure A1. Example “target-action” pairings are listed in Appendix Table A2. Furthermore, **Supplementary Data S2**  Supplemental data

Genes (6): GABRP GABRR2 GABRR3 KCND2 MAPK11 MMP19
Column: Supp_Data2.xlsx-finalPairs-geneName15; Supp_Data2.xlsx-bySNPSNVCoverage-geneName15; Supp_Data2.xlsx-groupedOneTargetMOA-geneName15; Supp_Data2.xlsx-byOneTargetMOAOnly-geneName15; Supp_Data2.xlsx-approvedOnly-geneName15; and 2 more
Caption: in Appendix Figure A1. Example “target-action” pairings are listed in Appendix Table A2. Furthermore, **Supplementary Data S2**  Supplemental data

Genes (6): FRK GABRA1 GABRR1 GABRR3 KCND3 MMP20
Column: Supp_Data2.xlsx-finalPairs-geneName16; Supp_Data2.xlsx-bySNPSNVCoverage-geneName16; Supp_Data2.xlsx-groupedOneTargetMOA-geneName16; Supp_Data2.xlsx-byOneTargetMOAOnly-geneName16; Supp_Data2.xlsx-approvedOnly-geneName16; and 2 more
Caption: in Appendix Figure A1. Example “target-action” pairings are listed in Appendix Table A2. Furthermore, **Supplementary Data S2**  Supplemental data

Genes (5): ABL1 GABRA1 GABRQ GABRR2 MMP21
Column: Supp_Data2.xlsx-finalPairs-geneName17; Supp_Data2.xlsx-bySNPSNVCoverage-geneName17; Supp_Data2.xlsx-groupedOneTargetMOA-geneName17; Supp_Data2.xlsx-byOneTargetMOAOnly-geneName17; Supp_Data2.xlsx-approvedOnly-geneName17; and 2 more
Caption: in Appendix Figure A1. Example “target-action” pairings are listed in Appendix Table A2. Furthermore, **Supplementary Data S2**  Supplemental data

Genes (284): ABCA1 ABCC2 ABCC8 ABCC9 ABL1 ACAA1 ACE ACHE ADA ADH1A ADORA1 ADORA2A ADRA1A ADRA2A ADRA2B ADRB1 ADRB2 ADRB3 AGTR1 AKR1C2 ALAD ALDH2 ALK ALOX5 ALPG AOC3 APP AR ATP1A1 ATP4A ATP6V1C1 AVPR1A AVPR2 BCHE BCL2 BCR BDKRB2 BRAF BTK CA1 CA2 CACNA1A CACNA1C CACNA1G CACNA1I CACNA1S CACNA2D1 CACNG1 CAMLG CASR CCKAR CCKBR CCR5 CD44 CDK4 CFTR CHRM1 CHRM2 CHRM3 CHRM4 CHRNA10 CHRNA2 CHRNA4 CLCN2 CNR1 CNR2 COMT CPS1 CPT1A CRBN CRHR1 CXCR4 CYP11B1 CYP17A1 CYP19A1 CYP51A1 CYSLTR1 DDC DHFR DHODH DNMT1 DPEP1 DPP4 DRD1 DRD2 DRD3 DRD5 EDNRA EGFR ESR1 F10 F2 F2R FADS1 FCER1G FDPS FGF2 FKBP1A FLT1 FTL FXYD2 GABBR1 GABRA1 GABRA2 GABRB2 GABRB3 GGCX GHRHR GLP1R GLRA3 GNRHR GRIA1 GRIN2B GRIN2D GRIN3A GSS GUCY1A2 GUCY2C HBA1 HBB HCAR3 HCRTR1 HDAC1 HDAC9 HMGCR HPD HPRT1 HRH1 HRH2 HTR1A HTR1B HTR1D HTR2A HTR2B HTR2C HTR3A HTR4 IDH2 IKBKB IMPDH1 INSR ITGA2B ITGAL JAK1 KCNA1 KCNH2 KCNJ1 KCNJ11 KCNJ8 KCNK3 KCNMA1 KCNQ1 KEAP1 LHCGR LPL MAOA MAOB MAP2 MAP2K1 MC2R MET METAP2 MGAM MME MMP1 MMP9 MT-CYB MTNR1A MTOR MTR MTTP NOXO1 NPR1 NR1H4 NR3C1 NR3C2 OCA2 OPRD1 OPRK1 OPRM1 OXTR P2RX4 P2RY12 P2RY2 PAH PARP1 PDE10A PDE1A PDE3A PDE4A PDE4B PDE4D PDE5A PDGFRB PDK1 PDXK PGR PIK3CA PLA2G1B PLG PNLIP POLA1 PPARA PPARD PPARG PRDX5 PRKAB1 PRKCA PROC PSMB5 PTAFR PTGER1 PTGER2 PTGER3 PTGFR PTGIR PTGS1 PTGS2 RARA RARG REN RFK RRM1 RRM2 RXRA RXRB RYR1 S1PR5 SCN10A SCN1A SCN5A SCNN1A SCNN1G SERPINC1 SHMT1 SIGMAR1 SLC12A1 SLC12A3 SLC18A2 SLC22A12 SLC22A6 SLC25A4 SLC52A2 SLC5A2 SLC6A1 SLC6A2 SLC6A3 SLC6A4 SMO SMS SOAT1 SQLE SRD5A2 SSTR1 SSTR2 SV2A TACR1 TBXA2R TH THRA TKT TLR7 TNNC1 TOP1 TOP2A TPH2 TPK1 TPMT TPO TRHR TRPM8 TRPV1 TSPO TUBA1A TUBA4A TUBB1 TYMP TYMS TYR UGCG VDR VKORC1 XDH XIAP
Column: Supp_Data2.xlsx-bySNPSNVCoverage-geneName1; Supp_Data2.xlsx-groupedOneTargetMOA-geneName1
Caption: in Appendix Figure A1. Example “target-action” pairings are listed in Appendix Table A2. Furthermore, **Supplementary Data S2**  Supplemental data

Genes (288): ABCA1 ABCC2 ABCC8 ABCC9 ABL1 ACAA1 ACE ACHE ADA ADH1A ADORA1 ADORA2A ADRA1A ADRA2A ADRA2B ADRB1 ADRB2 ADRB3 AGTR1 AKR1C2 ALAD ALDH2 ALK ALOX5 ALPG AOC3 APP AR ATP1A1 ATP4A ATP6V1C1 AVPR1A AVPR2 BCHE BCL2 BCR BDKRB2 BRAF BTK CA1 CA2 CACNA1A CACNA1C CACNA1G CACNA1I CACNA1S CACNA2D1 CACNG1 CAMLG CASR CCKAR CCKBR CCR5 CD44 CDK4 CFTR CHD1 CHRM1 CHRM2 CHRM3 CHRM4 CHRNA10 CHRNA2 CHRNA4 CLCN2 CNR1 CNR2 COMT CPS1 CPT1A CRBN CRHR1 CXCR4 CYP11B1 CYP17A1 CYP19A1 CYP51A1 CYSLTR1 DDC DHFR DHODH DNMT1 DPEP1 DPP4 DRD1 DRD2 DRD3 DRD5 EDNRA EGFR ESR1 F10 F2 F2R FADS1 FCER1G FDPS FGF2 FKBP1A FLT1 FTL FXYD2 GABBR1 GABRA1 GABRA2 GABRB2 GABRB3 GGCX GHRHR GLP1R GLRA3 GNRHR GRIA1 GRIN2B GRIN2D GRIN3A GSS GUCY1A2 GUCY2C HBA1 HBB HCAR3 HCRTR1 HDAC1 HDAC9 HMGCR HPD HPRT1 HRH1 HRH2 HTR1A HTR1B HTR1D HTR2A HTR2B HTR2C HTR3A HTR4 IDH2 IKBKB IMPDH1 INSR ITGA2B ITGAL JAK1 KCNA1 KCNH2 KCNJ1 KCNJ11 KCNJ8 KCNK3 KCNMA1 KCNQ1 KEAP1 KRAS LHCGR LPL MAOA MAOB MAP2 MAP2K1 MC2R MET METAP2 MGAM MME MMP1 MMP9 MT-CYB MTNR1A MTOR MTR MTTP NOXO1 NPR1 NR1H4 NR3C1 NR3C2 OCA2 OPRD1 OPRK1 OPRM1 OXTR P2RX4 P2RY12 P2RY2 PAH PARP1 PDE10A PDE1A PDE3A PDE4A PDE4B PDE4D PDE5A PDGFRB PDK1 PDXK PGR PIK3CA PLA2G1B PLG PNLIP POLA1 PPARA PPARD PPARG PRDX5 PRKAB1 PRKCA PROC PSMB5 PTAFR PTGER1 PTGER2 PTGER3 PTGFR PTGIR PTGS1 PTGS2 RARA RARG REN RFK RRM1 RRM2 RXRA RXRB RYR1 S1PR5 SCN10A SCN1A SCN5A SCNN1A SCNN1G SERPINC1 SHMT1 SIGMAR1 SLC12A1 SLC12A3 SLC18A2 SLC22A12 SLC22A6 SLC25A4 SLC52A2 SLC5A2 SLC6A1 SLC6A2 SLC6A3 SLC6A4 SMO SMS SOAT1 SQLE SRD5A2 SSTR1 SSTR2 SV2A TACR1 TBXA2R TH THRA TKT TLR7 TNNC1 TOP1 TOP2A TPH2 TPK1 TPMT TPO TRHR TRPM8 TRPV1 TSPO TUBA1A TUBA4A TUBB TUBB1 TUBB3 TYMP TYMS TYR UGCG VDR VKORC1 XDH XIAP
Column: Supp_Data2.xlsx-byOneTargetMOAOnly-geneName1; Supp_Data2.xlsx-approvedOnly-geneName1
Caption: in Appendix Figure A1. Example “target-action” pairings are listed in Appendix Table A2. Furthermore, **Supplementary Data S2**  Supplemental data

Genes (306): ABCA1 ABCB1 ABCC2 ABCC8 ABCC9 ABL1 ACAA1 ACE ACHE ADA ADH1A ADORA1 ADORA2A ADRA1A ADRA2A ADRA2B ADRA2C ADRB1 ADRB2 ADRB3 AGTR1 AKR1C2 ALAD ALDH2 ALK ALOX5 ALPG AOC3 APP AR ATP1A1 ATP4A ATP6V1A ATP6V1C1 AVPR1A AVPR2 BACE1 BCHE BCL2 BCR BDKRB2 BRAF BTK CA1 CA2 CACNA1A CACNA1C CACNA1G CACNA1I CACNA1S CACNA2D1 CACNG1 CAMLG CASR CCKAR CCKBR CCR5 CD44 CDK4 CFTR CHD1 CHRM1 CHRM2 CHRM3 CHRM4 CHRNA10 CHRNA2 CHRNA3 CHRNA4 CKM CLCN2 CNR1 CNR2 COMT CPS1 CPT1A CRBN CRHR1 CXCR4 CYP11B1 CYP17A1 CYP19A1 CYP51A1 CYSLTR1 DDC DHFR DHODH DNMT1 DPEP1 DPP4 DRD1 DRD2 DRD3 DRD5 EDNRA EGFR ESR1 F10 F2 F2R FADS1 FCER1G FDPS FGF2 FKBP1A FLT1 FTL FXYD2 GABBR1 GABRA1 GABRA2 GABRB1 GABRB2 GABRB3 GABRR1 GAMT GGCX GHRHR GLP1R GLRA3 GNRHR GRIA1 GRIN1 GRIN2B GRIN2D GRIN3A GSS GUCY1A2 GUCY2C HBA1 HBB HCAR3 HCRTR1 HDAC1 HDAC9 HMGCR HPD HPN HPRT1 HRH1 HRH2 HSD17B1 HSD3B1 HSP90AA1 HTR1A HTR1B HTR1D HTR2A HTR2B HTR2C HTR3A HTR4 HTR6 IDH2 IKBKB IMPDH1 INSR ITGA2B ITGAL JAK1 KCNA1 KCNH2 KCNJ1 KCNJ11 KCNJ8 KCNK3 KCNMA1 KCNQ1 KEAP1 KLKB1 KRAS LHCGR LPL MAOA MAOB MAP2 MAP2K1 MC2R MET METAP2 MGAM MME MMP1 MMP9 MT-CYB MTNR1A MTOR MTR MTTP NOXO1 NPR1 NR1H4 NR3C1 NR3C2 OCA2 ODC1 OPRD1 OPRK1 OPRM1 OXTR P2RX4 P2RY12 P2RY2 PAH PARP1 PDE10A PDE1A PDE3A PDE4A PDE4B PDE4D PDE5A PDGFRB PDK1 PDXK PGR PIK3CA PLA2G1B PLG PNLIP POLA1 PPARA PPARD PPARG PRDX5 PRKAA1 PRKAB1 PRKCA PROC PSMB5 PTAFR PTGER1 PTGER2 PTGER3 PTGFR PTGIR PTGS1 PTGS2 RARA RARG REN RFK RRM1 RRM2 RXRA RXRB RYR1 S1PR5 SCN10A SCN1A SCN5A SCNN1A SCNN1G SERPINC1 SHMT1 SIGMAR1 SLC12A1 SLC12A3 SLC18A2 SLC22A12 SLC22A6 SLC25A4 SLC52A2 SLC5A2 SLC6A1 SLC6A2 SLC6A3 SLC6A4 SMO SMS SOAT1 SQLE SRD5A2 SSTR1 SSTR2 SV2A TACR1 TBXA2R TH THRA TKT TLR7 TNNC1 TOP1 TOP2A TPH2 TPK1 TPMT TPO TRHR TRPM8 TRPV1 TSPO TUBA1A TUBA4A TUBB TUBB1 TUBB3 TYMP TYMS TYR UGCG VDR VKORC1 XDH XIAP
Column: Supp_Data2.xlsx-smallMolOnly-geneName1
Caption: in Appendix Figure A1. Example “target-action” pairings are listed in Appendix Table A2. Furthermore, **Supplementary Data S2**  Supplemental data

Paper: PMC6921094 (part 1 of 2)
